Paper: PMC10802028
Source: Rummagene, which extracts columns of genes from supplementary tables. Genes are given as human symbols even where the study used another organism, and not in the table's order.

Column: 40104_2023_966_MOESM1_ESM.docx-0-Gene
Genes (11): GPX1, GPX3, HSF1, HSF2, HSPA1A, HSPB1, HSPH1, SOD1, SOD2, TBP, TXN
